Paper: PMC12529471 (part 2 of 2)
Source: Rummagene, which extracts columns of genes from supplementary tables. Genes are given as human symbols even where the study used another organism, and not in the table's order.

Column: ac5c02455_si_007.xlsx-Sheet1-Unnamed_1
Genes (246): HLA-DRA, ITGB1, ITGAX, FAM171A1, DKK3, THY1, ATP6V0A1, LSAMP, C1QA, NTM, LGI1, SPARCL1, SLC3A2, TTYH1, AGT, GRIA3, GABBR2, LGALS3BP, PRNP, HEPACAM, CRYM, SERPINH1, BSG, VTN, COL6A3, ITGB5, SMOC1, TMX4, TINAGL1, CRYZ, SPON1, SEPTIN3, TPP1, SPOCK2, ICAM5, PTPRD, PSAP, HSPG2, RPN1, NPTN, LAMB2, DNASE2, DPP10, SLC1A3, MOG, FAM171B, JAM3, OPCML, CFH, NPTX1, NTRK3, TF, GRIN1, GPM6A, FLT1, GPC1, SOD3, HS6ST1, APOD, CD74, CNTNAP1, SLC24A2, CAMK2A, FN1, SORT1, ADAM22, BCAN, LRP1, TUBB, B4GAT1, CP, LRRC4B, MELTF, NTRK2, UGGT1, ATP2A2, CD163, SLC1A2, AQP1, PLXNA1, GPR158, CHL1, PLD3, HAPLN1, SUSD2, HSP90B1, PPIA, SV2A, LTF, FAS, CADM2, NECTIN1, SLC2A13, HAPLN4, LAMC1, GABBR1, ITGB4, THSD7A, SYNPR, NRXN3, PCDH1, OMG, GAA, DPP6, NEGR1, PLXNB2, GPR37L1, ALCAM, NAXD, PTGFRN, SLC44A1, AP2B1, ATP6AP1, MAP2K1, CD47, ADGRL1, PLPP3, C3, GPNMB, ERO1A, NRXN1, NTN1, PYGB, GRIN2B, TLN1, SEMA7A, CNTN1, PLXNA4, NCAN, ATP1B2, CNTNAP2, PPIB, TGFBR3, APLP1, SLC17A7, DPYSL2, TUBA1B, CDC50A, LAMP1, ITGA6, CADM4, GFRA2, OLFML3, GPX4, SERPINA1, FTH1, MAP2, SLC44A2, PTPRN, ADAM23, WFS1, ITPR1, FRZB, TNC, RAPGEF6, GRM5, SLC6A17, PLXNB1, SCG2, CADM1, CALR, CNTN2, NFASC, GGT7, CADM3, GABRB1, SV2B, PTPRC, HYOU1, SLIT2, IGSF8, PCYOX1, F3, PTGDS, ICAM1, CD44, PBXIP1, PPT1, NCEH1, SLC12A5, IDH2, NPTXR, TIMP3, ENTPD1, LINGO1, CDH13, PCDHGA6, ATP1B1, VCAN, FGG, SLC1A4, HLA-DPA1, ATG9A, JCHAIN, ENTPD2, LRRC8A, IGSF21, SLIT1, L1CAM, GRIA2, MDH2, RTN4RL2, SERPINA3, CHADL, MAG, NELL2, AGRN, GPM6B, SLC12A2, HPX, CYBB, RCN1, NCSTN, TMEFF1, PTPRZ1, NCAM1, EPHA4, TNR, ACAN, SERPINC1, SCG3, SCARB2, CACNA2D1, NCAM2, SCN2A, DNM1, PTPRS, NRXN2, SIRPA, GRIA1, HP, OLFM1, GFAP, ITGAV, A2M, PLTP, SERPINE2, ASAH1, CPE, CD59, ITGB2, CLU, NRCAM, APMAP, CDH2, EPDR1

Column: ac5c02455_si_008.xlsx-Sheet1-Unnamed_1
Genes (1030): TLN1, KCNK9, ANO3, VWF, TRIM13, TMED4, CNTN5, ALG9, CD276, A2M, CLPTM1L, PCDHGA3, APOH, DPYSL2, CTSF, FAM171A1, PTPRB, MANBA, LRRTM3, EDEM3, ROBO2, KLK6, CA14, ITGB8, EFCAB14, MDH2, APOD, TMEM245, RPN2, SLC12A5, HEG1, PCDHGB2, GABBR2, SEMA4F, ATRN, CALCRL, LAMP1, CACNA2D1, CD34, APMAP, TMEM67, SLC1A4, IGSF8, FBLN1, LAMP2, SLC45A4, SLC1A3, TRHDE, LRP2, OGN, SLITRK2, NOMO2, DCHS1, ECE1, TTC17, LRTM2, SLC17A7, EPHA2, IL1RAPL1, TMEM181, CADM3, GRM5, PLD5, PCDH8, LRRTM1, CPQ, STS, TMPRSS5, ACE, SLC17A5, CDH9, ACVR1, PRNP, PCDH1, SYNPR, SCAP, GGCX, IGSF3, PTPRZ1, BCAM, FAM234A, ASIC2, FAM171A2, POGLUT1, TMEM117, SEMA6B, LRRN1, MGAT5B, OLFML3, EPHB1, CPD, POGLUT3, IFNAR1, LRG1, GRIA1, BCHE, DPP10, DPP7, CDH18, GAS6, CDH8, TMEM130, TLR7, IGSF9B, ADCY9, TMEM248, HLA-DRB3, RECK, PTGS2, NEU1, TMED9, BCAN, PTGS1, DRD1, VWA7, TMEM178B, SERPING1, GRIK1, PLOD2, CD53, ARSF, ERBB4, ABI3BP, LINGO3, PODXL2, NPTN, GRIA4, MCAM, TMEM231, MIA3, TXNDC15, ABCA7, CDH13, NLGN4Y, CPM, AMIGO1, PRTN3, PLBD2, ERMP1, CHRDL1, LMAN2, EFNB3, CEMIP2, SLC15A2, CLN5, BPNT2, SEMA4D, CD59, CNTN6, CNNM3, CADM2, TSPAN9, SLC9A7, PTPRU, VCAN, NLGN1, LAMB2, ITGA3, LGMN, IGF1R, TMEM63C, RPN1, SCN8A, CRYM, NPC1, CADM1, CFH, EMILIN2, CFI, SORCS2, ATG9A, APOB, SLC39A14, HEPH, NRCAM, SORCS1, UNC5B, TSPAN6, CDH12, TMEM87A, BTN3A3, ERLIN1, GLCE, CTSL, PTPRF, PCDHB8, SV2B, PCDHAC2, P4HA1, NRXN3, INSR, SELENON, PTPRO, GABRA3, ITIH5, LOC102724197, PLPP3, NECTIN3, GOLM2, CNTN2, GPR37L1, C1R, EFNA3, PLXNA3, PCDH9, SLC4A1, LILRB1, SGSH, GABRB2, SEMA6A, TMTC1, GFRA2, STT3A, ALPL, M6PR, CRLF1, LAMP5, GGT1, CACNA2D3, GPR107, SIDT1, CALU, COL6A3, ADGRL3, TMEM132D, F11R, TGOLN2, ERBB3, TNC, DPY19L4, OLFM2, LRIG2, LINGO1, TTYH3, TUBA1B, NCAM1, ITGAM, PLXNA4, CDH5, LMBRD1, ITGAV, CD274, PPIA, ELFN1, ENTPD1, GXYLT1, LRP4, CCDC126, B4GAT1, PGAP1, SIAE, PON2, CLDN12, HMCN1, HLA-DRB1, NEGR1, THSD7A, P2RX4, ADAM11, NLGN4X, ATP2A2, FTH1, GOLIM4, GRIK2, GABRB1, PVR, SEPTIN3, IDH2, ITGB2, DCHS2, CHRNA4, GRM4, IL6ST, NTRK3, EPDR1, CA10, SUCO, BGN, SLC15A4, F2, TMEM87B, MOG, KCNMB4, GLRB, NEO1, CACNA1I, OLFM4, ASAH1, HAPLN4, GAA, ANO6, LMF2, ITPR1, SGCE, LY75, UGGT1, SLC39A10, TSPAN33, SEMA4C, LNPEP, HGSNAT, LGALS3BP, CBLN2, FUT9, GNS, LSAMP, ABCA2, ANPEP, ERAP2, ADGRG1, HLA-DRA, FGFR3, GALNS, TOR1AIP1, TNFRSF21, LRRC4C, RCN1, TMEM179B, TSPAN15, GRID2, ADORA1, NRP1, CALR, ITGB3, LRFN5, FRZB, KIT, GABRA2, SIGLEC1, ITGB4, SEMA6D, FLT1, WFS1, SCPEP1, NPTXR, PAMR1, GALC, IFNAR2, ICAM2, SLC60A1, GNPTG, MDGA2, SLC3A2, PLXNC1, GDPD2, CD38, EDIL3, CNNM2, LRRC8A, GLB1, KNG1, IGLON5, NOTCH1, COL6A2, PLPP1, TLR3, BRINP1, ADGRB3, SLITRK3, GM2A, HEXB, CTSZ, ADGRL1, GPC1, SLC1A5, PCYOX1, TIMP1, GALNT18, IGFBP3, NAXD, APLP2, CACNG3, CACNA2D2, LIPA, SGCB, OPCML, NCEH1, ADAM22, JAM3, COL14A1, OLFM1, UNC5A, NPTX2, CACNG8, ATP6V0A2, GRIN1, MFAP4, ITGA1, LRP1B, KIAA0319, ITGA6, SDK2, SHISA9, GPAA1, TIMP3, MSR1, EPHB3, SLC6A7, SLIT3, IFNGR1, GRIN2A, GLT8D1, PCDH20, SLC2A13, ABCA8, PTPRD, JCHAIN, PIGT, GPX4, VSIR, TF, COL12A1, CD46, RELN, TMEM132A, TUSC3, FAT1, PTPRC, SCARA3, TMX3, RNASE1, DGCR2, CACNA1B, SLC24A2, HEXA, PLA2G15, ART3, NAGA, CD163, HS6ST3, PLXDC1, EFNB2, CBLN4, SCN4B, MAGT1, ADGRL2, MDGA1, PTPRK, CELSR2, SERPINA1, PLOD1, SEZ6L, ABCA1, PCDHB10, SERPINA4, TMTC3, BACE1, EFNA5, TPBG, HRG, DPP6, ITGA5, ASPH, CHL1, CLPTM1, ENTPD3, LRRN2, CERS6, MMP8, CNTN3, CLSTN2, PTTG1IP, CADM4, LRRC4, HGF, CERS2, LAMA3, GPNMB, CRHBP, SEL1L, CTSC, SULF2, EMID1, FCGBP, APLP1, PLXNB1, SEMA7A, LYVE1, NID2, CTBS, TSPAN3, MAN1A1, COLGALT2, AQP1, SERPINE2, TENM4, CSPG5, ESAM, GRIK3, CD58, SLC25A27, COL6A1, C3, ENPP4, NCAN, CLMP, PTPRN, TFRC, SERPINI1, CD82, CTSH, POMT1, SLITRK4, CDH19, NKAIN3, SLC39A6, MCOLN1, PCDH10, HP, POMK, NAGLU, CNDP1, CDH4, MRC1, TOR1AIP2, NRXN2, CLDND1, EPHA3, ATRNL1, SCN3B, CSF1R, SIGLEC14, JAG1, APLNR, NTM, NTNG1, SLC7A1, CREG1, LRIG1, CRELD1, TOR1B, GABRA1, MAP2K1, ENG, LAMA5, CLU, FCGR1A, TOR4A, TMEM63A, MEGF9, PTPRT, IL17RB, ADAM17, SERPINA3, HSPA13, FGL2, P2RX7, DKK3, CP, DNER, KCNC1, IGSF21, ANOS1, CPE, SLIT1, SCG3, SEMA4G, C4B, GABBR1, GNPTAB, MME, CTSA, LGI1, TNFSF12, RNF130, GRID1, CDC50A, POMT2, SCN1B, GRM1, SLITRK1, TENM2, H6PD, B3GALNT1, ELAPOR2, GABRA5, CHST6, OLFM3, GFRA1, SLC2A1, P4HTM, ARSD, ISLR2, THBS2, AP2B1, ADGRE5, DISP2, SORL1, AXL, SLC12A7, KIAA1549, EXTL3, LGI2, TNXB, ITGA2, RTN4R, GGT7, ITGB5, PPT2, CD44, MMRN1, ELFN2, CDH20, SLC6A15, CSMD2, CHPF, SOD3, EDNRB, NCLN, MAN2B1, NTN1, LRPAP1, PCDHGC5, SYPL1, LAMA2, HLA-DPA1, FGG, GRIA2, AOC3, FOLH1, NFASC, PCDHGA10, NELL2, GLG1, CHST1, ASTN1, LAIR1, LRRTM4, ITGAL, AGRN, ANO5, SIRPA, EVI2A, CNPY3, FAM20B, MELTF, SLC44A2, CD14, HPX, SPOCK3, PRCP, AGT, SLC4A7, CAMK2A, MAP2, FAM171B, FSTL4, MRC2, PLD3, TLR2, TM2D1, SLC6A17, LRRC8B, GPM6A, NXPH1, JAG2, CEACAM1, DSCAML1, SCARB2, SEMA4B, ABCA5, SEMA4A, GLA, IDS, ACP2, GRM3, ITGAX, AZGP1, RHCG, CDH10, ENPP6, L1CAM, GABRG1, FOLR1, ANTXR1, AHSG, MMRN2, PTK7, PLD4, GFAP, ENTPD5, TOR2A, BTN2A1, ADGRB2, FAS, ADA2, CD9, ENPP2, TMEM9, PLXND1, GBA1, SCN2A, GRIK5, CD109, NCSTN, FBLN7, ICAM1, STT3B, EMC1, MAN2B2, ATP1B2, SORT1, ACVR2A, HSD11B1, HHIP, SLC2A4, NAALADL2, CD40, CNTNAP4, SLC39A12, CDH7, SLC43A3, ASIC1, FSTL1, SLC7A2, DNASE2, PTGFRN, LUM, COLEC12, JAM2, PTPRG, TM9SF3, ASTN2, TOR3A, TPP1, S1PR1, SHISA7, TGFBR3, PYGB, ADAM9, QPCT, FAM234B, ELAPOR1, PBXIP1, GRM2, SLC29A1, PIEZO1, UNC5D, GPM6B, SCG2, SPON1, FKBP10, CNTNAP2, FCGRT, TMEM200C, PTGDS, DAG1, MPZL1, CD151, NPC2, ICOSLG, NXPH3, LRRC24, CRB2, CSMD1, SLC11A2, SPOCK2, TSPAN8, COL5A2, DNM1, CPVL, CD55, BTD, OMG, GGT5, SLC12A9, TUBB, VSTM4, GABRG3, BMPR2, ICAM5, RNASE6, SLC1A2, B3GAT1, CNNM4, HYOU1, SGCD, RET, MET, RAPGEF6, MASP1, EPHB2, GRIA3, PSAP, DSCAM, NAAA, PLXNB2, PECAM1, HSPG2, SCN2B, KCNC4, ADAM10, TENM3, SMOC1, SEMA3E, ST8SIA3, GOLM1, LTF, PLXNA1, PKD2, HSP90B1, VASN, GABRB3, SCN1A, CDH11, ITGA7, LAMA4, ADAM23, PACC1, ITIH2, RNF13, MAG, CRYZ, ARSB, TMEM59L, CDH6, MAN2A2, SERPINA6, CNTFR, ADGRF5, PCDH7, SIDT2, C1QA, RNF216, CASD1, ADAM15, ALCAM, ARSK, CACNG2, LMF1, C2, ATP1B3, FKBP9, BSG, ACAN, BST1, TMX4, FGFR2, SCN3A, ADGRA2, MYORG, EFNB1, THY1, FLRT2, TENM1, FAT3, SERPINH1, VWA1, SORCS3, MMP9, FN1, C7, WNT7A, B3GLCT, THSD1, CSMD3, SLC44A1, MERTK, SLC12A2, PLXNB3, THBS1, PLXNA2, NBL1, TMEFF1, PCDHGC3, PPT1, CNTNAP5, GDPD5, LAMA1, CSPG4, ABHD12, ANGPTL2, CERS4, NCAM2, GUSB, F3, SLC14A1, TMTC4, CHST10, STAB1, PRELP, VSTM2A, SPPL2B, LAMC1, NECTIN1, IL17D, TTYH1, B3GALT6, C8A, CDH2, FGFR1, SEZ6, TGFB1, ITFG1, NEMP1, OSTM1, GPR37, PCSK2, IGF2R, BRINP2, CNTNAP1, ITGB1, BST2, FBN1, GGH, PTPRS, CD47, ATP6AP1, TMC7, UGT8, CHPF2, MEGF8, SV2A, CELSR3, SLC22A5, SSR1, PTPRN2, RTN4RL1, ENTPD2, FUCA1, ORM2, FOXRED2, GPR158, PLXDC2, LCN2, EMC10, EGFR, LRRC4B, POFUT4, LAMC3, ERO1A, TMEM131, TMEM25, MPZ, CD63, ITGA9, NTRK2, IGSF1, STIM1, SLC13A5, PPIB, GDE1, MOXD1, HAPLN1, LINGO2, LIFR, TSPAN13, SERPINC1, DCC, PODXL, TNR, RNF149, NELL1, BSCL2, SLC12A6, CNTN1, PTPRM, COLGALT1, PCDHGA6, CHADL, NUP210, POMGNT2, FAM174A, LRP1, PIGS, FMOD, NT5E, LAMB1, TOR1A, OS9, SPARCL1, CD74, ORM1, SLC17A6, LRP11, TYRO3, SLCO1C1, PCDH17, C4BPB, IDUA, CNTN4, PCDH19, KIRREL3, TMEM132E, TMEM132C, NPTX1, TINAGL1, ATP6V0A1, HS6ST1, BRINP3, EPHA4, CYBB, SUSD2, ATP1B1, GRIN2B, TMEM106B, MPO, HEPACAM, DCN, ITM2B, PTPRJ, VTN, MEGF10, ENPP5, CXADR, SEZ6L2, LARGE1, GALNT17, GABRA4, PCDHGA9, ADGRB1, CACNA1C, GRM7, EMILIN1, NRXN1, BTBD17, ISLR, LRRTM2, GABRG2, SELENOP, PTDSS2, RTN4RL2, ANGPTL4, TMEM259, PLOD3, SLIT2, TMEM132B, PLTP, CACNA1A, CA11

Column: ac5c02455_si_009.xlsx-Sheet1-Unnamed_1
Genes (146): DPP10, ITGB8, FCGBP, HSD11B1, ALCAM, CDH2, PLXNA1, TMX3, SEMA4B, EPDR1, GRIN2A, NEGR1, TMEM87A, EGFR, ITGA3, FUT9, TPP1, CPM, PVR, ATP6AP1, PLXNC1, PCDHGA6, EMC1, PRTN3, IGSF21, CSMD2, CDH7, PECAM1, FAM171B, TENM2, SORL1, KNG1, PLXNB2, CNTNAP1, SGSH, GALC, ALG9, SORCS2, A2M, BRINP1, ABCA1, IGF2R, MANBA, GRIA1, CDH5, OLFM1, TMEM231, UGT8, CDH6, ICAM1, LUM, AMIGO1, SV2A, FGL2, LAMA1, TFRC, OLFM3, GPNMB, LSAMP, GPR107, CDH10, CDH13, ITGB4, NXPH1, NRXN1, GRM1, MRC1, GABRA2, HLA-DRA, MAGT1, PTPRJ, NPC1, CLPTM1L, CDH8, SCN4B, PCDHAC2, SEMA4F, PCDH19, GLB1, SEMA6A, RTN4R, MMRN1, LRG1, DPP6, NEO1, SSR1, GRM5, INSR, CDH11, IGF1R, OMG, PLXNA4, LAMA4, PCDH9, CNTN5, CDH4, CNTNAP2, PLOD3, ITGA2, CD109, SGCD, TXNDC15, GDE1, SEMA4D, APMAP, ITGAM, SIRPA, SERPING1, ITIH5, PCDHB10, ATP1B2, NECTIN1, CELSR2, GDPD5, CNTN3, SLC9A7, UNC5D, FAT1, PRCP, NCLN, GRIN2B, NRCAM, GRIN1, GABRA3, PTPRZ1, PODXL2, FLT1, IL6ST, THSD1, BST1, NCSTN, SERPINA1, CPD, FAT3, CBLN2, IFNAR2, BCAM, OPCML, LCN2, P2RX4, LRP11, CDH18, NUP210, ANPEP, NTM, LIFR

Column: ac5c02455_si_010.xlsx-Sheet1-Unnamed_1
Genes (279): GABRB1, CBLN2, EFNB3, EFNB1, SLC2A4, TNR, EGFR, TTYH1, HAPLN1, GABRA1, KCNC1, GRIA4, CADM2, CALR, BACE1, CADM3, CADM4, CACNG3, CRELD1, ERBB4, CLSTN2, ROBO2, GRM3, NLGN4X, BRINP1, MAP2K1, BCAN, SLITRK3, SEMA4D, ICAM5, CDH2, CACNA2D2, NTNG1, CNTN6, SLC1A2, SLC6A17, SLC12A5, CACNG2, MDGA1, PTPRO, LRFN5, ADGRB1, SEMA4B, P2RX7, NTRK2, SEMA7A, GRIK5, CACNA1B, PLXNA1, FAM171B, OPCML, LSAMP, PTPRN, GPM6A, SV2A, NCAM2, LRRTM4, AP2B1, GABRA3, CNTNAP1, LRP1, LRRC4, DRD1, P2RX4, LRP4, PCDH9, WFS1, CHRNA4, GABRB3, SLIT2, NTN1, LINGO1, NRP1, TENM4, GRM7, CADM1, TFRC, LINGO2, CALCRL, ADAM22, LAMA5, RTN4R, ADGRL3, GRIK2, GRM5, NTM, SLC29A1, ELFN2, IGSF9B, WNT7A, SCN1A, LGI1, NPTXR, ITGA5, TUBB, KCNMB4, CLMP, GABRG3, ITPR1, IGF1R, NECTIN3, IGSF8, CNNM2, GRIN1, TENM3, GRIA3, KCNC4, SCG2, ADAM23, OLFM1, CD47, ADORA1, NPTN, GRM4, PTPRS, ANO6, FLRT2, SLITRK4, CDH11, OLFM2, SV2B, GRID1, FGFR1, RNF216, LAMP5, LAMC1, CDH10, CLPTM1, ITGA2, CACNA1A, SEMA4C, APLP2, GABRB2, PTPRF, CDH8, LRRTM3, CAMK2A, NTRK3, GRIA2, GRIK1, GABRA2, S1PR1, LAMP1, PTPRT, MDGA2, NPTX1, ATP6AP1, GRID2, ITGB5, ITGB4, PLXND1, CNTN2, SHISA9, CDH13, NRXN1, LAMB2, CACNA2D1, ITGB1, DCC, CELSR3, PTPRZ1, IGSF21, NCAM1, GRIK3, CACNA2D3, NCAN, NEGR1, SYPL1, LRRC4C, THY1, SORCS3, ATP6V0A1, PTPRN2, DPYSL2, CNTN5, L1CAM, FGG, EPHA3, PLXNB1, GRM2, CSPG5, CBLN4, GABRG2, CDH6, SORT1, GRIN2B, MAP2, LRRC4B, SLC3A2, SLC17A5, PRNP, TNC, CNTNAP2, TENM2, PLXNC1, DNM1, NLGN1, PODXL, NLGN4Y, VCAN, NOTCH1, IL1RAPL1, ITGA3, NPTX2, CXADR, MMP9, EFNA5, EPHB2, ELFN1, PPT1, NCSTN, SEPTIN3, LAMA4, SCN2A, GABRA4, GPR158, NECTIN1, RELN, PCDH8, PLXNA4, LAMA2, PCDH17, DAG1, GRM1, NRXN2, SLC17A7, CNTNAP4, SLC17A6, GLRB, ADGRB3, SEZ6L, ATG9A, CNTN1, CLU, GABRA5, ASIC2, SPARCL1, EPHB1, CDH9, TENM1, PTPRD, ASIC1, ADGRB2, NRCAM, CACNG8, NXPH1, CD44, ADGRL2, LRRTM2, NRXN3, GABBR1, GRIA1, EFNB2, SLITRK1, GABBR2, SLC24A2, C1QA, SLITRK2, SCN8A, PCDH7, EPHA4, DPP6, SYNPR, CACNA1C, PCDH10, GRIN2A, TGOLN2, ADGRL1, CSMD2, AGRN, SLC6A7, ADAM10, LRRTM1, GPC1, ITGB3, SHISA7, ACAN, SEMA4F, NEO1
